Paper: PMC10646185
Gene lists read by software from the paper's tables and supplementary files (Rummagene). Names were converted to human gene symbols, whatever the organism studied; row order is not kept.

Column: fpsyg-14-1259920.nxml--Abbreviation_of_name; fpsyg-14-1259920.nxml--Kind
Caption: community was observed and calculated, based on which the dominant species was also determined (**Table 2**)  The plant species in ground covers in winter and springTCBGCCMCCCVCTCCDCPOFPFPLTDH
Genes (7): MCC, GUCY2C, TBXT, SFXN1, PKM, LMNA, OCA2
